Source: Rummagene, which extracts columns of genes from supplementary tables. Genes are given as human symbols even where the study used another organism, and not in the table's order.

Genes (10): PARP3, GOT1, STX1A, MAPK9, KIAA0319, MXRA7, ERC2, SYP, NAB2, TAOK1
Column: 41467_2020_17051_MOESM8_ESM.xlsx-Sheet1-Unnamed_341
Caption: of cell-type maps in the human cortex, we compiled cell-specific gene sets (N = **5**)  Supplementary Data 5

Genes (8): PCDHGA6, RHBDD2, AGPAT4, GPC4, TLR6, CBFA2T3, EFNA5, USP11
Column: 41467_2020_17051_MOESM8_ESM.xlsx-Sheet1-Unnamed_343
Caption: of cell-type maps in the human cortex, we compiled cell-specific gene sets (N = **5**)  Supplementary Data 5

Genes (8): PKD1, TPI1, SORL1, ZNF407, KNDC1, NTF3, GNB5, IL13RA1
Column: 41467_2020_17051_MOESM8_ESM.xlsx-Sheet1-Unnamed_344
Caption: of cell-type maps in the human cortex, we compiled cell-specific gene sets (N = **5**)  Supplementary Data 5

Genes (12): RNF207, SYBU, ADAM11, NKX6-2, TEX15, CCNI, RASGRF1, WDR89, CNN2, CD180, LINGO1, IER2
Column: 41467_2020_17051_MOESM8_ESM.xlsx-Sheet1-Unnamed_345
Caption: of cell-type maps in the human cortex, we compiled cell-specific gene sets (N = **5**)  Supplementary Data 5

Genes (12): GJB2, FLRT1, PPP1R21, DMTN, TARBP1, NEXMIF, INTS3, SUGP2, MRPS24, DACH1, MT-ND1, LCORL
Column: 41467_2020_17051_MOESM8_ESM.xlsx-Sheet1-Unnamed_346
Caption: of cell-type maps in the human cortex, we compiled cell-specific gene sets (N = **5**)  Supplementary Data 5

Genes (11): RHOC, ZEB2, ZBTB6, CAP1, OTX1, MSS51, CELF5, BAMBI, ATP5MJ, RBFOX2, NLRP1
Column: 41467_2020_17051_MOESM8_ESM.xlsx-Sheet1-Unnamed_347
Caption: of cell-type maps in the human cortex, we compiled cell-specific gene sets (N = **5**)  Supplementary Data 5

Genes (10): MT-ATP6, ST8SIA3, DUSP7, RANGAP1, TLN2, ZNF274, ALCAM, SPINK8, BEND4, KCNQ2
Column: 41467_2020_17051_MOESM8_ESM.xlsx-Sheet1-Unnamed_348
Caption: of cell-type maps in the human cortex, we compiled cell-specific gene sets (N = **5**)  Supplementary Data 5

Genes (9): IL10, ELMOD1, CCNL1, ORC5, ATCAY, B4GAT1, AGFG2, DEGS2, PPM1D
Column: 41467_2020_17051_MOESM8_ESM.xlsx-Sheet1-Unnamed_349
Caption: of cell-type maps in the human cortex, we compiled cell-specific gene sets (N = **5**)  Supplementary Data 5

Genes (10): TACR3, LDHB, DPYS, SRPX, SSX2IP, MAPK8IP1, CMPK2, RAPGEF3, KIFC2, PRXL2A
Column: 41467_2020_17051_MOESM8_ESM.xlsx-Sheet1-Unnamed_350
Caption: of cell-type maps in the human cortex, we compiled cell-specific gene sets (N = **5**)  Supplementary Data 5

Genes (9): CDC42BPA, SHISA5, BBS4, HPSE2, EIF3A, CACNG2, MAST3, TBPL1, EIF4G2
Column: 41467_2020_17051_MOESM8_ESM.xlsx-Sheet1-Unnamed_351
Caption: of cell-type maps in the human cortex, we compiled cell-specific gene sets (N = **5**)  Supplementary Data 5

Genes (10): ARHGAP21, CYRIA, KCNA3, APOL1, NUDT3, GSTM5, FOXP1, ARL13B, STAU2, GABPB1
Column: 41467_2020_17051_MOESM8_ESM.xlsx-Sheet1-Unnamed_352
Caption: of cell-type maps in the human cortex, we compiled cell-specific gene sets (N = **5**)  Supplementary Data 5

Genes (7): AKAP11, FAM162B, CDKL5, SRGAP2C, TPRN, IGSF1, TUBD1
Column: 41467_2020_17051_MOESM8_ESM.xlsx-Sheet1-Unnamed_353
Caption: of cell-type maps in the human cortex, we compiled cell-specific gene sets (N = **5**)  Supplementary Data 5

Genes (10): RPL4, IRGM, GOT1, STMN3, MAPRE2, SCN7A, MROH7, SLC18A1, EVI2A, EDN1
Column: 41467_2020_17051_MOESM8_ESM.xlsx-Sheet1-Unnamed_354
Caption: of cell-type maps in the human cortex, we compiled cell-specific gene sets (N = **5**)  Supplementary Data 5

Genes (8): RPL35A, ZNF394, SYTL2, KLF15, SCGN, G3BP2, PCK1, TRAM1L1
Column: 41467_2020_17051_MOESM8_ESM.xlsx-Sheet1-Unnamed_355
Caption: of cell-type maps in the human cortex, we compiled cell-specific gene sets (N = **5**)  Supplementary Data 5

Genes (10): PKM, PDE3B, TLE5, ACTR2, GJA5, SELENOW, CLCN4, PSEN1, TRAPPC2B, SMIM17
Column: 41467_2020_17051_MOESM8_ESM.xlsx-Sheet1-Unnamed_356
Caption: of cell-type maps in the human cortex, we compiled cell-specific gene sets (N = **5**)  Supplementary Data 5

Genes (10): IGFL4, DOCK9, COX4I1, SCAI, ATG3, DDX11, GALNT15, RGMA, PRKAR1A, FBP1
Column: 41467_2020_17051_MOESM8_ESM.xlsx-Sheet1-Unnamed_357
Caption: of cell-type maps in the human cortex, we compiled cell-specific gene sets (N = **5**)  Supplementary Data 5

Genes (10): PI4KA, PIK3C2A, CCL19, ARHGAP9, S100B, TESK1, NEK11, PCDH15, ATXN7L3B, CNKSR2
Column: 41467_2020_17051_MOESM8_ESM.xlsx-Sheet1-Unnamed_358
Caption: of cell-type maps in the human cortex, we compiled cell-specific gene sets (N = **5**)  Supplementary Data 5

Genes (7): BATF2, MDH1, KIF3A, SCG3, LDLRAD4, DCAF6, RBM24
Column: 41467_2020_17051_MOESM8_ESM.xlsx-Sheet1-Unnamed_359
Caption: of cell-type maps in the human cortex, we compiled cell-specific gene sets (N = **5**)  Supplementary Data 5

Genes (11): CTSB, LSMEM1, FERMT2, ATP8B1, PYROXD1, PABPC1, CALN1, VPS41, PCMT1, ACTN1, GPR17
Column: 41467_2020_17051_MOESM8_ESM.xlsx-Sheet1-Unnamed_360
Caption: of cell-type maps in the human cortex, we compiled cell-specific gene sets (N = **5**)  Supplementary Data 5

Genes (10): BMPR2, EIF2AK2, GUK1, LIN7A, DYNC1H1, SLC9B2, FCGR2B, COX7C, LPIN1, TBC1D15
Column: 41467_2020_17051_MOESM8_ESM.xlsx-Sheet1-Unnamed_361
Caption: of cell-type maps in the human cortex, we compiled cell-specific gene sets (N = **5**)  Supplementary Data 5

Genes (7): PDPN, USP22, WDR49, SYNJ1, CXCL12, NDUFA1, RHOBTB1
Column: 41467_2020_17051_MOESM8_ESM.xlsx-Sheet1-Unnamed_362
Caption: of cell-type maps in the human cortex, we compiled cell-specific gene sets (N = **5**)  Supplementary Data 5

Genes (8): BDH2, WSCD1, HSP90B1, EFR3A, SOSTDC1, ASS1, ANO5, MCOLN3
Column: 41467_2020_17051_MOESM8_ESM.xlsx-Sheet1-Unnamed_363
Caption: of cell-type maps in the human cortex, we compiled cell-specific gene sets (N = **5**)  Supplementary Data 5

Genes (7): ARF1, PALM2AKAP2, CSDE1, SEZ6L2, CXCL11, REEP2, HSPA12A
Column: 41467_2020_17051_MOESM8_ESM.xlsx-Sheet1-Unnamed_364
Caption: of cell-type maps in the human cortex, we compiled cell-specific gene sets (N = **5**)  Supplementary Data 5

Genes (10): GNB1, RAMP3, NIPA1, PRICKLE1, MYH10, ANKRD30BL, ZBTB38, GAS7, BMP7, MEF2A
Column: 41467_2020_17051_MOESM8_ESM.xlsx-Sheet1-Unnamed_365
Caption: of cell-type maps in the human cortex, we compiled cell-specific gene sets (N = **5**)  Supplementary Data 5

Genes (8): HSP90B1, CHSY1, OMG, ITGA10, MYL6, SGTB, NCEH1, DCAF6
Column: 41467_2020_17051_MOESM8_ESM.xlsx-Sheet1-Unnamed_366
Caption: of cell-type maps in the human cortex, we compiled cell-specific gene sets (N = **5**)  Supplementary Data 5

Genes (8): NUDCD3, AMPD3, DAAM2, ACSL3, DDX51, RPS14, H2AZ1, CDK2
Column: 41467_2020_17051_MOESM8_ESM.xlsx-Sheet1-Unnamed_367
Caption: of cell-type maps in the human cortex, we compiled cell-specific gene sets (N = **5**)  Supplementary Data 5

Genes (7): FOXL1, SLC35D4, ITGAL, SCN8A, PRKAR2B, TSPYL4, FBXO7
Column: 41467_2020_17051_MOESM8_ESM.xlsx-Sheet1-Unnamed_368
Caption: of cell-type maps in the human cortex, we compiled cell-specific gene sets (N = **5**)  Supplementary Data 5

Genes (7): FBXO32, UNC13A, PCDH1, NR2F1, MIB1, CTBS, LRFN5
Column: 41467_2020_17051_MOESM8_ESM.xlsx-Sheet1-Unnamed_369
Caption: of cell-type maps in the human cortex, we compiled cell-specific gene sets (N = **5**)  Supplementary Data 5

Genes (6): ENKUR, PAXBP1, PLEKHG1, TSPYL2, DYNLL1, ADD1
Column: 41467_2020_17051_MOESM8_ESM.xlsx-Sheet1-Unnamed_370
Caption: of cell-type maps in the human cortex, we compiled cell-specific gene sets (N = **5**)  Supplementary Data 5

Genes (6): KCNB1, IRAK3, PIGN, GRB10, ANKRD18B, SLC6A17
Column: 41467_2020_17051_MOESM8_ESM.xlsx-Sheet1-Unnamed_371
Caption: of cell-type maps in the human cortex, we compiled cell-specific gene sets (N = **5**)  Supplementary Data 5

Genes (8): GPR75, PLEKHO1, SEC62, RHOB, UNC5C, MRPL52, ATP5MJ, HLA-A
Column: 41467_2020_17051_MOESM8_ESM.xlsx-Sheet1-Unnamed_372
Caption: of cell-type maps in the human cortex, we compiled cell-specific gene sets (N = **5**)  Supplementary Data 5

Genes (7): STARD8, ZNF273, ADAMTS9, SAT1, SCAMP5, ATP6V0A1, MXI1
Column: 41467_2020_17051_MOESM8_ESM.xlsx-Sheet1-Unnamed_373
Caption: of cell-type maps in the human cortex, we compiled cell-specific gene sets (N = **5**)  Supplementary Data 5

Genes (7): RPL28, EXOC5, PAG1, CACNG8, NWD2, ATP6V1E1, TLCD4
Column: 41467_2020_17051_MOESM8_ESM.xlsx-Sheet1-Unnamed_374
Caption: of cell-type maps in the human cortex, we compiled cell-specific gene sets (N = **5**)  Supplementary Data 5

Genes (6): DIRAS3, DYRK3, SNAI1, COL9A1, ENSA, SV2A
Column: 41467_2020_17051_MOESM8_ESM.xlsx-Sheet1-Unnamed_375
Caption: of cell-type maps in the human cortex, we compiled cell-specific gene sets (N = **5**)  Supplementary Data 5

Genes (6): SPG21, DDIT3, YPEL3, CHRNB3, SEMA4A, CCDC150
Column: 41467_2020_17051_MOESM8_ESM.xlsx-Sheet1-Unnamed_376
Caption: of cell-type maps in the human cortex, we compiled cell-specific gene sets (N = **5**)  Supplementary Data 5

Genes (6): BACH1, MOSMO, ANKRD34C, SAPCD2, AGTRAP, ANO2
Column: 41467_2020_17051_MOESM8_ESM.xlsx-Sheet1-Unnamed_377
Caption: of cell-type maps in the human cortex, we compiled cell-specific gene sets (N = **5**)  Supplementary Data 5

Genes (5): GPR160, LMO7, SOX5, FLVCR2, RAD51AP1
Column: 41467_2020_17051_MOESM8_ESM.xlsx-Sheet1-Unnamed_379
Caption: of cell-type maps in the human cortex, we compiled cell-specific gene sets (N = **5**)  Supplementary Data 5

Genes (5): SRD5A3, SERINC3, RAB37, AGL, ARRB2
Column: 41467_2020_17051_MOESM8_ESM.xlsx-Sheet1-Unnamed_380
Caption: of cell-type maps in the human cortex, we compiled cell-specific gene sets (N = **5**)  Supplementary Data 5

Genes (5): ZIM2, CMTM7, GASK1A, PAWR, GLRB
Column: 41467_2020_17051_MOESM8_ESM.xlsx-Sheet1-Unnamed_381
Caption: of cell-type maps in the human cortex, we compiled cell-specific gene sets (N = **5**)  Supplementary Data 5

Genes (5): EPHX2, REEP2, KIAA1217, SLC6A6, SERF2
Column: 41467_2020_17051_MOESM8_ESM.xlsx-Sheet1-Unnamed_382
Caption: of cell-type maps in the human cortex, we compiled cell-specific gene sets (N = **5**)  Supplementary Data 5

Genes (7): FMO4, PRR16, KCNAB2, ING1, TARS3, AHNAK, SLC1A5
Column: 41467_2020_17051_MOESM8_ESM.xlsx-Sheet1-Unnamed_384
Caption: of cell-type maps in the human cortex, we compiled cell-specific gene sets (N = **5**)  Supplementary Data 5

Genes (6): PRDX6, PEG10, FSTL1, NDUFAF3, PCGF6, MAP9
Column: 41467_2020_17051_MOESM8_ESM.xlsx-Sheet1-Unnamed_385
Caption: of cell-type maps in the human cortex, we compiled cell-specific gene sets (N = **5**)  Supplementary Data 5

Genes (7): SPPL3, EOGT, CD80, HPCAL1, KEL, TMEM196, NSG2
Column: 41467_2020_17051_MOESM8_ESM.xlsx-Sheet1-Unnamed_387
Caption: of cell-type maps in the human cortex, we compiled cell-specific gene sets (N = **5**)  Supplementary Data 5

Genes (6): CEP170, CENPI, NID2, FAM219A, TARBP1, RPS21
Column: 41467_2020_17051_MOESM8_ESM.xlsx-Sheet1-Unnamed_388
Caption: of cell-type maps in the human cortex, we compiled cell-specific gene sets (N = **5**)  Supplementary Data 5

Genes (6): RAB11FIP4, TRIM38, MKRN3, CERS6, PLCB4, AKTIP
Column: 41467_2020_17051_MOESM8_ESM.xlsx-Sheet1-Unnamed_389
Caption: of cell-type maps in the human cortex, we compiled cell-specific gene sets (N = **5**)  Supplementary Data 5

Genes (8): DYNC1I1, CAPZA1, TAS2R39, ADPRM, DPEP2, ASB13, TMEM160, ARRB1
Column: 41467_2020_17051_MOESM8_ESM.xlsx-Sheet1-Unnamed_390
Caption: of cell-type maps in the human cortex, we compiled cell-specific gene sets (N = **5**)  Supplementary Data 5

Genes (6): BNC2, FKBP1A, SCN8A, TSPYL2, LGR6, RPS6KC1
Column: 41467_2020_17051_MOESM8_ESM.xlsx-Sheet1-Unnamed_391
Caption: of cell-type maps in the human cortex, we compiled cell-specific gene sets (N = **5**)  Supplementary Data 5

Genes (5): MTPN, LRP4, DDN, SFTPC, RELA
Column: 41467_2020_17051_MOESM8_ESM.xlsx-Sheet1-Unnamed_393
Caption: of cell-type maps in the human cortex, we compiled cell-specific gene sets (N = **5**)  Supplementary Data 5

Genes (5): THAP3, ACAA2, RALA, SERAC1, RPLP1
Column: 41467_2020_17051_MOESM8_ESM.xlsx-Sheet1-Unnamed_394
Caption: of cell-type maps in the human cortex, we compiled cell-specific gene sets (N = **5**)  Supplementary Data 5

Genes (8): GLIPR1, COL6A2, RNF220, CDH13, POU3F2, HAUS2, TOPORS, MPRIP
Column: 41467_2020_17051_MOESM8_ESM.xlsx-Sheet1-Unnamed_396
Caption: of cell-type maps in the human cortex, we compiled cell-specific gene sets (N = **5**)  Supplementary Data 5

Genes (5): PLD5, CTSV, APOL4, TUBB2A, CHST6
Column: 41467_2020_17051_MOESM8_ESM.xlsx-Sheet1-Unnamed_397
Caption: of cell-type maps in the human cortex, we compiled cell-specific gene sets (N = **5**)  Supplementary Data 5

Genes (6): FAM149A, ANKS6, GABRB1, MYOCD, CAMK4, NAPEPLD
Column: 41467_2020_17051_MOESM8_ESM.xlsx-Sheet1-Unnamed_398
Caption: of cell-type maps in the human cortex, we compiled cell-specific gene sets (N = **5**)  Supplementary Data 5

Genes (7): SGO2, SLC16A1, OR2B11, MTRR, TNC, KBTBD2, HSPA12A
Column: 41467_2020_17051_MOESM8_ESM.xlsx-Sheet1-Unnamed_399
Caption: of cell-type maps in the human cortex, we compiled cell-specific gene sets (N = **5**)  Supplementary Data 5

Genes (5): NRG1, MIS18BP1, GOT1, LRAT, PLOD3
Column: 41467_2020_17051_MOESM8_ESM.xlsx-Sheet1-Unnamed_401
Caption: of cell-type maps in the human cortex, we compiled cell-specific gene sets (N = **5**)  Supplementary Data 5

Genes (6): KLHL31, KYNU, SHB, SNTG1, TKT, KIF3C
Column: 41467_2020_17051_MOESM8_ESM.xlsx-Sheet1-Unnamed_402
Caption: of cell-type maps in the human cortex, we compiled cell-specific gene sets (N = **5**)  Supplementary Data 5

Genes (5): OSBPL10, CRIP2, SET, RAB28, ETV5
Column: 41467_2020_17051_MOESM8_ESM.xlsx-Sheet1-Unnamed_403
Caption: of cell-type maps in the human cortex, we compiled cell-specific gene sets (N = **5**)  Supplementary Data 5

Genes (6): HSD17B3, RUNDC3A, APIP, ALS2CL, PTGFR, IL1RAP
Column: 41467_2020_17051_MOESM8_ESM.xlsx-Sheet1-Unnamed_404
Caption: of cell-type maps in the human cortex, we compiled cell-specific gene sets (N = **5**)  Supplementary Data 5

Genes (6): CAMKV, GADD45B, EML4, CRADD, OPHN1, ARHGEF37
Column: 41467_2020_17051_MOESM8_ESM.xlsx-Sheet1-Unnamed_405
Caption: of cell-type maps in the human cortex, we compiled cell-specific gene sets (N = **5**)  Supplementary Data 5

Genes (6): RTN4, RICTOR, FUT9, GNB5, PTGDR, COL24A1
Column: 41467_2020_17051_MOESM8_ESM.xlsx-Sheet1-Unnamed_406
Caption: of cell-type maps in the human cortex, we compiled cell-specific gene sets (N = **5**)  Supplementary Data 5

Genes (8): ZNF682, GMFG, BEX4, ZNF483, PLOD2, IL18R1, PNPT1, EML1
Column: 41467_2020_17051_MOESM8_ESM.xlsx-Sheet1-Unnamed_407
Caption: of cell-type maps in the human cortex, we compiled cell-specific gene sets (N = **5**)  Supplementary Data 5

Genes (6): KIF1A, PDYN, ROBO3, COL27A1, ATP7B, DNTT
Column: 41467_2020_17051_MOESM8_ESM.xlsx-Sheet1-Unnamed_408
Caption: of cell-type maps in the human cortex, we compiled cell-specific gene sets (N = **5**)  Supplementary Data 5

Genes (7): CDC42SE2, TMOD3, PTMA, BTK, DNAH6, PLD3, FGFRL1
Column: 41467_2020_17051_MOESM8_ESM.xlsx-Sheet1-Unnamed_409
Caption: of cell-type maps in the human cortex, we compiled cell-specific gene sets (N = **5**)  Supplementary Data 5

Genes (7): TMED4, KIAA1549L, RSPO3, PIBF1, IGSF9, CAPZB, ADGRB1
Column: 41467_2020_17051_MOESM8_ESM.xlsx-Sheet1-Unnamed_410
Caption: of cell-type maps in the human cortex, we compiled cell-specific gene sets (N = **5**)  Supplementary Data 5

Genes (6): DHFR2, FZD10, ERRFI1, EMB, SULF1, NDUFS2
Column: 41467_2020_17051_MOESM8_ESM.xlsx-Sheet1-Unnamed_411
Caption: of cell-type maps in the human cortex, we compiled cell-specific gene sets (N = **5**)  Supplementary Data 5

Genes (7): PCBP3, ZNF841, KCNJ10, EBI3, NETO2, NAPB, FANCL
Column: 41467_2020_17051_MOESM8_ESM.xlsx-Sheet1-Unnamed_412
Caption: of cell-type maps in the human cortex, we compiled cell-specific gene sets (N = **5**)  Supplementary Data 5

Genes (6): ADCYAP1R1, ELP5, MEGF6, TGFB3, TRHDE, ATP6AP2
Column: 41467_2020_17051_MOESM8_ESM.xlsx-Sheet1-Unnamed_413
Caption: of cell-type maps in the human cortex, we compiled cell-specific gene sets (N = **5**)  Supplementary Data 5

Genes (6): CRACDL, SDHAF3, FLNC, CD151, HS2ST1, GJC2
Column: 41467_2020_17051_MOESM8_ESM.xlsx-Sheet1-Unnamed_414
Caption: of cell-type maps in the human cortex, we compiled cell-specific gene sets (N = **5**)  Supplementary Data 5

Genes (7): SUCNR1, DIMT1, B3GALNT1, BLOC1S3, EPB41L1, SRPK2, BCL2L10
Column: 41467_2020_17051_MOESM8_ESM.xlsx-Sheet1-Unnamed_415
Caption: of cell-type maps in the human cortex, we compiled cell-specific gene sets (N = **5**)  Supplementary Data 5

Genes (6): CENPB, UGCG, NCAPD2, CTR9, PALLD, DLX5
Column: 41467_2020_17051_MOESM8_ESM.xlsx-Sheet1-Unnamed_416
Caption: of cell-type maps in the human cortex, we compiled cell-specific gene sets (N = **5**)  Supplementary Data 5

Genes (6): SCAMP5, CEP89, PKNOX2, FCGR2C, WDR44, DPY19L3
Column: 41467_2020_17051_MOESM8_ESM.xlsx-Sheet1-Unnamed_417
Caption: of cell-type maps in the human cortex, we compiled cell-specific gene sets (N = **5**)  Supplementary Data 5

Genes (6): GFRA2, NBR1, GPD2, FLNB, CENPP, ATP6AP1
Column: 41467_2020_17051_MOESM8_ESM.xlsx-Sheet1-Unnamed_418
Caption: of cell-type maps in the human cortex, we compiled cell-specific gene sets (N = **5**)  Supplementary Data 5

Genes (7): PLEKHB2, IYD, UBE2T, TNR, TXLNB, SLC10A3, ELMO2
Column: 41467_2020_17051_MOESM8_ESM.xlsx-Sheet1-Unnamed_419
Caption: of cell-type maps in the human cortex, we compiled cell-specific gene sets (N = **5**)  Supplementary Data 5

Genes (6): HAP1, MTCH1, CKMT2, ST8SIA2, DCSTAMP, SBDS
Column: 41467_2020_17051_MOESM8_ESM.xlsx-Sheet1-Unnamed_420
Caption: of cell-type maps in the human cortex, we compiled cell-specific gene sets (N = **5**)  Supplementary Data 5

Genes (7): FAR1, SMIM30, NRSN1, ADI1, APBA3, HLA-F, MAP2K3
Column: 41467_2020_17051_MOESM8_ESM.xlsx-Sheet1-Unnamed_421
Caption: of cell-type maps in the human cortex, we compiled cell-specific gene sets (N = **5**)  Supplementary Data 5

Genes (7): MORC1, RANGAP1, KCNIP4, IKZF2, DIXDC1, PCGF2, NSUN6
Column: 41467_2020_17051_MOESM8_ESM.xlsx-Sheet1-Unnamed_422
Caption: of cell-type maps in the human cortex, we compiled cell-specific gene sets (N = **5**)  Supplementary Data 5

Genes (6): ZNF268, MAP2K1, RPS6KA1, RETREG3, ADAM23, TNFRSF10D
Column: 41467_2020_17051_MOESM8_ESM.xlsx-Sheet1-Unnamed_423
Caption: of cell-type maps in the human cortex, we compiled cell-specific gene sets (N = **5**)  Supplementary Data 5

Genes (8): EFS, KCNB2, FKBP7, LPAR3, HCST, RPS5, ARHGAP42, TPM1
Column: 41467_2020_17051_MOESM8_ESM.xlsx-Sheet1-Unnamed_424
Caption: of cell-type maps in the human cortex, we compiled cell-specific gene sets (N = **5**)  Supplementary Data 5

Genes (6): DOCK9, ADRA2A, NBEAL1, AMT, SUSD3, KCNH3
Column: 41467_2020_17051_MOESM8_ESM.xlsx-Sheet1-Unnamed_425
Caption: of cell-type maps in the human cortex, we compiled cell-specific gene sets (N = **5**)  Supplementary Data 5

Genes (6): DYNLT5, LMTK2, EBAG9, CDV3, HSDL2, MND1
Column: 41467_2020_17051_MOESM8_ESM.xlsx-Sheet1-Unnamed_426
Caption: of cell-type maps in the human cortex, we compiled cell-specific gene sets (N = **5**)  Supplementary Data 5

Genes (5): ZNF652, CAMKK1, ZNF257, ADAM22, CNPY3
Column: 41467_2020_17051_MOESM8_ESM.xlsx-Sheet1-Unnamed_427
Caption: of cell-type maps in the human cortex, we compiled cell-specific gene sets (N = **5**)  Supplementary Data 5

Genes (6): THAP5, APBB1, LIFR, CNRIP1, RCC1L, MAP7D2
Column: 41467_2020_17051_MOESM8_ESM.xlsx-Sheet1-Unnamed_428
Caption: of cell-type maps in the human cortex, we compiled cell-specific gene sets (N = **5**)  Supplementary Data 5

Genes (7): STN1, CIITA, CACNA2D1, FZD3, ATE1, MRGPRF, KCTD15
Column: 41467_2020_17051_MOESM8_ESM.xlsx-Sheet1-Unnamed_429
Caption: of cell-type maps in the human cortex, we compiled cell-specific gene sets (N = **5**)  Supplementary Data 5

Genes (7): SGPL1, STRIP2, POLR2L, LDLR, RNF145, LAMB3, GABRQ
Column: 41467_2020_17051_MOESM8_ESM.xlsx-Sheet1-Unnamed_430
Caption: of cell-type maps in the human cortex, we compiled cell-specific gene sets (N = **5**)  Supplementary Data 5

Genes (6): GARRE1, PPP1R1C, NTNG2, TFEC, SYT16, KAT2B
Column: 41467_2020_17051_MOESM8_ESM.xlsx-Sheet1-Unnamed_431
Caption: of cell-type maps in the human cortex, we compiled cell-specific gene sets (N = **5**)  Supplementary Data 5

Genes (6): COL8A1, VIT, KRTCAP3, ANKFN1, SLC6A7, TEKT3
Column: 41467_2020_17051_MOESM8_ESM.xlsx-Sheet1-Unnamed_432
Caption: of cell-type maps in the human cortex, we compiled cell-specific gene sets (N = **5**)  Supplementary Data 5

Genes (6): GJD2, COTL1, CCDC163, RPS27A, MTFR1, MAP7D1
Column: 41467_2020_17051_MOESM8_ESM.xlsx-Sheet1-Unnamed_435
Caption: of cell-type maps in the human cortex, we compiled cell-specific gene sets (N = **5**)  Supplementary Data 5

Genes (6): GRM5, PCDHGA4, CLSTN3, SLC3A1, LAMA3, ERLN
Column: 41467_2020_17051_MOESM8_ESM.xlsx-Sheet1-Unnamed_436
Caption: of cell-type maps in the human cortex, we compiled cell-specific gene sets (N = **5**)  Supplementary Data 5

Genes (6): PDE1A, ZIC5, TRNP1, HINT1, USH1C, IFI44
Column: 41467_2020_17051_MOESM8_ESM.xlsx-Sheet1-Unnamed_437
Caption: of cell-type maps in the human cortex, we compiled cell-specific gene sets (N = **5**)  Supplementary Data 5

Genes (5): ARL6IP5, ANGPTL2, SUSD6, FAM181B, SMIM5
Column: 41467_2020_17051_MOESM8_ESM.xlsx-Sheet1-Unnamed_438
Caption: of cell-type maps in the human cortex, we compiled cell-specific gene sets (N = **5**)  Supplementary Data 5

Genes (6): CA5B, LPCAT4, CPB1, FSIP2, TRA2B, RFK
Column: 41467_2020_17051_MOESM8_ESM.xlsx-Sheet1-Unnamed_439
Caption: of cell-type maps in the human cortex, we compiled cell-specific gene sets (N = **5**)  Supplementary Data 5

Genes (6): PACSIN1, RNF141, SPTLC2, COMMD3, BACE2, DBP
Column: 41467_2020_17051_MOESM8_ESM.xlsx-Sheet1-Unnamed_440
Caption: of cell-type maps in the human cortex, we compiled cell-specific gene sets (N = **5**)  Supplementary Data 5

Genes (6): COL22A1, COX7C, DTD2, PTGES, TAS2R40, PCDHGA12
Column: 41467_2020_17051_MOESM8_ESM.xlsx-Sheet1-Unnamed_441
Caption: of cell-type maps in the human cortex, we compiled cell-specific gene sets (N = **5**)  Supplementary Data 5

Genes (6): PJA1, TBC1D32, FHL3, FHL1, SP3, PAQR6
Column: 41467_2020_17051_MOESM8_ESM.xlsx-Sheet1-Unnamed_442
Caption: of cell-type maps in the human cortex, we compiled cell-specific gene sets (N = **5**)  Supplementary Data 5

Genes (5): KANK2, MCF2, PTPN5, ZSCAN29, POU2AF1
Column: 41467_2020_17051_MOESM8_ESM.xlsx-Sheet1-Unnamed_443
Caption: of cell-type maps in the human cortex, we compiled cell-specific gene sets (N = **5**)  Supplementary Data 5

Genes (6): QRFPR, CCRL2, NAV2, SYT7, KLRC3, ANKRD34A
Column: 41467_2020_17051_MOESM8_ESM.xlsx-Sheet1-Unnamed_444
Caption: of cell-type maps in the human cortex, we compiled cell-specific gene sets (N = **5**)  Supplementary Data 5

Genes (5): TTC23L, PHYHIPL, PDE4DIP, ANKRD55, AMELX
Column: 41467_2020_17051_MOESM8_ESM.xlsx-Sheet1-Unnamed_445
Caption: of cell-type maps in the human cortex, we compiled cell-specific gene sets (N = **5**)  Supplementary Data 5

Genes (5): SLFN11, ATP6V1A, ARMC1, ZNF572, B3GALT5
Column: 41467_2020_17051_MOESM8_ESM.xlsx-Sheet1-Unnamed_451
Caption: of cell-type maps in the human cortex, we compiled cell-specific gene sets (N = **5**)  Supplementary Data 5

Genes (5): SIPA1L2, VAMP3, DYSF, PLSCR4, FOXL2NB
Column: 41467_2020_17051_MOESM8_ESM.xlsx-Sheet1-Unnamed_453
Caption: of cell-type maps in the human cortex, we compiled cell-specific gene sets (N = **5**)  Supplementary Data 5

Genes (5): DOK5, PPARD, DOCK3, MSH4, CARD11
Column: 41467_2020_17051_MOESM8_ESM.xlsx-Sheet1-Unnamed_455
Caption: of cell-type maps in the human cortex, we compiled cell-specific gene sets (N = **5**)  Supplementary Data 5

Genes (5): CFAP45, CASS4, STK31, ST13, CLPTM1
Column: 41467_2020_17051_MOESM8_ESM.xlsx-Sheet1-Unnamed_456
Caption: of cell-type maps in the human cortex, we compiled cell-specific gene sets (N = **5**)  Supplementary Data 5

Genes (5): FBXO16, ELF4, THBS4, GGACT, POLR1B
Column: 41467_2020_17051_MOESM8_ESM.xlsx-Sheet1-Unnamed_457
Caption: of cell-type maps in the human cortex, we compiled cell-specific gene sets (N = **5**)  Supplementary Data 5

Genes (5): MICAL2, MEGF11, ADD3, TESC, MBNL1
Column: 41467_2020_17051_MOESM8_ESM.xlsx-Sheet1-Unnamed_459
Caption: of cell-type maps in the human cortex, we compiled cell-specific gene sets (N = **5**)  Supplementary Data 5

Genes (5): CCL22, PTPRD, CELSR3, IGFBP3, PRKD1
Column: 41467_2020_17051_MOESM8_ESM.xlsx-Sheet1-Unnamed_460
Caption: of cell-type maps in the human cortex, we compiled cell-specific gene sets (N = **5**)  Supplementary Data 5

Genes (5): TPP1, TMEM230, UPB1, OTUD1, LONRF2
Column: 41467_2020_17051_MOESM8_ESM.xlsx-Sheet1-Unnamed_464
Caption: of cell-type maps in the human cortex, we compiled cell-specific gene sets (N = **5**)  Supplementary Data 5

Genes (5): RASSF5, GSTA4, OST4, HEBP1, BOC
Column: 41467_2020_17051_MOESM8_ESM.xlsx-Sheet1-Unnamed_470
Caption: of cell-type maps in the human cortex, we compiled cell-specific gene sets (N = **5**)  Supplementary Data 5

Genes (5): FRMD4A, MCCC2, GIPC3, CLIP2, CBLN2
Column: 41467_2020_17051_MOESM8_ESM.xlsx-Sheet1-Unnamed_480
Caption: of cell-type maps in the human cortex, we compiled cell-specific gene sets (N = **5**)  Supplementary Data 5

Genes (5): PDE10A, PES1, ZNF680, TGFBI, VSTM2B
Column: 41467_2020_17051_MOESM8_ESM.xlsx-Sheet1-Unnamed_489
Caption: of cell-type maps in the human cortex, we compiled cell-specific gene sets (N = **5**)  Supplementary Data 5

Genes (5): EIF4A3, SLC39A10, SS18L1, NEK1, SLC35D2
Column: 41467_2020_17051_MOESM8_ESM.xlsx-Sheet1-Unnamed_499
Caption: of cell-type maps in the human cortex, we compiled cell-specific gene sets (N = **5**)  Supplementary Data 5

Genes (5): C2CD4B, UBE4B, LARGE1, ABL2, PPP1R3G
Column: 41467_2020_17051_MOESM8_ESM.xlsx-Sheet1-Unnamed_514
Caption: of cell-type maps in the human cortex, we compiled cell-specific gene sets (N = **5**)  Supplementary Data 5

Genes (5): ANKRD28, SIX1, LCNL1, SRGAP2, REEP5
Column: 41467_2020_17051_MOESM8_ESM.xlsx-Sheet1-Unnamed_531
Caption: of cell-type maps in the human cortex, we compiled cell-specific gene sets (N = **5**)  Supplementary Data 5

Paper: PMC7335069 (part 6 of 6)
